Gene lists read by software from the paper's tables and supplementary files (Rummagene). Names were converted to human gene symbols, whatever the organism studied; row order is not kept.

Genes (14): GDF15, HILPDA, DDIT4, FADS2, AQP3, SLC1A5, AQP5, SLC2A3, HBA1, ZFP36, SCD, DUSP1, PROM2, LCN2
Column: iovs-67-1-46_s001.docx-1-Variable

Genes (10): SCD, DUSP1, FADS2, AQP3, AQP5, SLC1A5, ZFP36, GDF15, HILPDA, LCN2
Column: iovs-67-1-46_s001.docx-2-Gene

Genes (8): PROM2, HBA1, DDIT4, FADS2, HILPDA, SLC2A3, LCN2, SCD
Column: iovs-67-1-46_s001.docx-3-Protein

Paper: PMC12831143
